Gene lists read by software from the paper's tables and supplementary files (Rummagene). Names were converted to human gene symbols, whatever the organism studied; row order is not kept.

Genes (13): KRT1, KRT10, KRT14, KRT15, KRT16, KRT17, KRT18, KRT19, KRT3, KRT4, KRT5, KRT7, KRT9
Column: 41598_2022_Article_9246.nxml--Black_Kite_ID; 41598_2022_Article_9246.nxml--Unnamed_0
Caption: The post-fledging area of tagged Kites varied from 1.7 km2 to 1**5**  Characteristics of post fledging area (PFA), winter and summer quaters. Kernel density etimate (KDE) are stated in km2DaysK1K2K3K4K5K6K7K8K9K10K11K12K13K14K15K16K17K18K19MeanSD

Paper: PMC8976839
